Source: Rummagene, which extracts columns of genes from supplementary tables. Genes are given as human symbols even where the study used another organism, and not in the table's order.

Genes (6): COL1A1, ACTA2, SERPINE1, ITGA5, TIMP1, GAPDH
Column: 12943_2024_2170_MOESM2_ESM.docx-0-ITGA5

Paper: PMC11580229
